Source: Rummagene, which extracts columns of genes from supplementary tables. Genes are given as human symbols even where the study used another organism, and not in the table's order.

Genes (12): RPS21, RPS28, RPS26, RPS23, RPS25, FAU, RPS20, RPS29, RPS24, RPS19, HTR1E, RPS27
Column: dentistry-09-00116.nxml--Statement
Caption: Data on the perception and attitudes towards online learning is presented in **Table 4**  Students’ attitudes and perception of online learning1S19FemaleMalePreclinicalClinicalS20S21S22S23S24S25S26S27S28S29S30S31S32S33

Paper: PMC8535140
